Paper: PMC9775036
Source: Rummagene, which extracts columns of genes from supplementary tables. Genes are given as human symbols even where the study used another organism, and not in the table's order.

Column: biomolecules-12-01751.nxml--Gene_Symbol
Caption: in the various datasets are listed in Table 3, Table 4, Table 5 and **Table 6**  The top-20 genes found in the PAAD (pancreas cancer) datasetA2MGZMASEPHS2ANAPC10ALOX15BTNNI1CDIPTMCCC1ZNF3F3TLR2SFRP4CTNNBL1GNRH1MAFFARHGEF3HDAC1FSTB3GALT2CA2
Genes (20): F3, GNRH1, CTNNBL1, B3GALT2, GZMA, MAFF, ZNF3, CA2, CDIPT, ARHGEF3, HDAC1, SFRP4, ANAPC10, TNNI1, MCCC1, FST, ALOX15B, A2M, TLR2, SEPHS2
